Gene lists read by software from the paper's tables and supplementary files (Rummagene). Names were converted to human gene symbols, whatever the organism studied; row order is not kept.

Genes (24): AQP3, DIO2, GNMT, FGF7, MPP3, MID1IP1, C16orf89, NT5E, LCN6, CCL5, SLCO2A1, DPT, NQO1, BEX1, CPNE5, GPAT3, EDNRB, DHCR24, CYP2J2, TNNT1, CREB5, SLC7A8, SLC16A9, LIPH
Column: IJG2023-2250772.nxml--LASSO_genes
Caption: The list of genes obtained using LASSO, SVM-REF, and the intersection of LASSO and SVM-REFAQP3C16orf89CREB5CYP2J2DHCR24DUSP13EDNRBMID1IP1MPP3NT5ESLC16A9SLCO2A1LCN6

Genes (26): ABCG2, NT5E, PI16, NPTX2, LCN6, CREB5, CYP2J2, FCGBP, AQP3, NAP1L3, MPP3, SLC16A9, C1orf105, MID1IP1, LRRC17, SLCO2A1, MME, PHLDA1, MYH6, ARRDC3, C16orf89, SCUBE2, DHCR24, ADAMTS15, TENT5B, EDNRB
Column: IJG2023-2250772.nxml--SVM-REF_genes
Caption: The list of genes obtained using LASSO, SVM-REF, and the intersection of LASSO and SVM-REFAQP3C16orf89CREB5CYP2J2DHCR24DUSP13EDNRBMID1IP1MPP3NT5ESLC16A9SLCO2A1LCN6

Genes (12): DHCR24, SLCO2A1, LCN6, CREB5, MID1IP1, CYP2J2, C16orf89, AQP3, SLC16A9, MPP3, EDNRB, NT5E
Column: IJG2023-2250772.nxml--Inter_genes
Caption: The list of genes obtained using LASSO, SVM-REF, and the intersection of LASSO and SVM-REFAQP3C16orf89CREB5CYP2J2DHCR24DUSP13EDNRBMID1IP1MPP3NT5ESLC16A9SLCO2A1LCN6

Paper: PMC10154102
